Source: Rummagene, which extracts columns of genes from supplementary tables. Genes are given as human symbols even where the study used another organism, and not in the table's order.

Genes (7): CDC6, MCM2, MCM3, ORC1, ORC3, ORC5, ORC6
Column: elife-102915-data1.xlsx-Fig_2D-Unnamed_10

Genes (6): CDC6, MCM2, MCM3, ORC3, ORC5, ORC6
Column: elife-102915-data1.xlsx-Fig_6E-Unnamed_9

Paper: PMC12043314
